Paper: PMC3961325
Gene lists read by software from the paper's tables and supplementary files (Rummagene). Names were converted to human gene symbols, whatever the organism studied; row order is not kept.

Column: pone.0092317.pdf-1-Unnamed_0
Genes (17): EFNA4 RASL11B TNFRSF19 FRAS1 LRIG1 APCDD1 IL17RD ZNRF3 PKIG AXIN2 DOCK11 ACSS2 KRT23 SP5 HUNK SORBS2 NSMF

Column: pone.0092317.s003.doc-0-Name
Caption: The validation experiment was performed using ChIP-PCR with primers listed in **Table S3**  RT-qPCR/ChIP-PCR primers used in this study. (DOC)  Click here for additional data file
Genes (12): PPP1R2 SMCO2 LEF1 GAPDH LMO2 FASLG NOTUM CTNNB1 MPZL2 IL10 TREM2 AXIN2

Column: pone.0092317.s001.xls-Sheet1-Table_S1_List_of_direct_and_functional_b-catenin_targets
Caption: kb from the TSS, we identified 162 genes as direct and functional Wnt targets (**Table S1**)  List of direct and functional β-catenin targets. (XLS)  Click here for additional data file
Genes (152): NAT16 MFSD11 ABHD12B CTR9 PKIG CHST13 INTS6L CKMT2 KRT23 LRIG1 ETV3 BMP7 TMEM47 NAPG CRYGN TLDC2 GPSM2 CCDC170 KANK4 ACSS2 LMBR1 TTC29 DEPDC7 SNX25 KIZ ABHD6 SORBS2 FRAS1 CDX2 SYK DLX4 ATP12A TNNC1 SMAD7 PIM1 CPXM1 ID2 SP5 CRIPTO ISM2 LHX4 OXGR1 KLRG1 PPP1R2 STX3 SLC7A8 CTSZ XXYLT1 LEF1 CENATAC AMDHD1 LRRC2 IL10RA LARGE2 FERRY3 CCDC186 CXCR6 NOS2 DOCK11 FGF9 NKD1 SOWAHC FYN UBXN10 PKP2 ASPSCR1 DLX2 SMTNL2 PBX4 UGT8 CXCR4 GABARAPL1 TMEM204 FGF19 MATCAP2 IL17RD NOLC1 SEPTIN4 ANKRD1 NEURL3 PSTPIP2 PROX1 PAG1 WNT6 IFI27 NEK9 S100A3 ARFIP1 KRT71 WNT11 AXIN2 SLC16A1 HUNK HYAL1 MSX1 IL10 OARD1 ENTPD8 NSMF TNFRSF1B NUDT4 PALD1 MAP3K8 RASL11B FAM222A EN2 RASL10B TREM2 GLI3 LGR6 KRT20 FGF3 PCMTD2 TNFRSF19 SLC7A6 EFNA4 SDK1 MYO1D CRABP2 PCP4 APCDD1 EDAR PRMT3 PVALB TNFRSF11B CEMIP VEPH1 NPNT MYH7B FASLG ZAP70 NLRP11 HSDL1 NOTUM NR2F1 RAB11FIP4 CST9 TNIK PLEKHO1 GSTA4 ZNRF3 YAF2 CXCL14 GSDMA RTKN MYO1F NKD2 NKPD1 MTSS1 CHRNA3 CEP78 KRT74
